Paper: PMC6251785 (part 1 of 2)
Source: Rummagene, which extracts columns of genes from supplementary tables. Genes are given as human symbols even where the study used another organism, and not in the table's order.

Column: mmc4.xls-DM-ID
Caption: also identified the protein-coding genes that showed variable expression during glioma progression (Figure S1; **Tables S3**)  Table S3. Differentially Expressed Coding Genes in TCGA Dataset
Genes (346): ABCA4, ABHD1, ABHD10, ABHD12B, ABHD17C, ACKR4, ACSL3, ACTR3B, ADTRP, AGT, AIFM2, AK3, AK8, ALDH7A1, ALDH9A1, ANAPC16, ANKRD29, ANLN, APBB3, APOH, ARL14EP, ARMC12, ARMC8, ARSG, AS3MT, ASPH, ATP2A1, ATP5MK, ATP6V1D, ATPAF1, ATXN10, BAALC, BCAR3, BDH2, BEX3, BHLHE22, BHLHE41, BNIP3, BORCS5, BRS3, C21orf91, C2CD4D, C2orf80, C3orf70, C9orf43, CARMIL1, CARTPT, CCDC198, CCDC25, CCDC73, CCL17, CDADC1, CDC42EP4, CDHR3, CDKL3, CES4A, CFAP68, CFC1B, CHCHD1, CHN1, CHRFAM7A, CHURC1, CIART, CLDND1, CLDND2, CLTRN, CMAS, COQ3, COX4I1, COX6C, CRPPA, CRYBB1, CRYL1, CRYZL1, CTDSPL, CTNNBIP1, CTXN2, CUL3, CWF19L1, CYP2J2, DCUN1D1, DDO, DET1, DHCR24, DMRTA1, DNPH1, DRC11, EAF2, EAPP, ECHS1, EFNA5, EFR3A, EGLN1, EIF1AX, EIF4E3, ENKUR, EPS15, ERG28, ETFDH, ETFRF1, FAM186A, FAM216A, FAM227A, FAM227B, FAM228A, FAM229B, FBXO25, FBXO3, FGF11, FGFR1OP2, FGFR3, FIG4, FOLR2, FREM1, FRG2C, FXYD2, GABARAPL2, GALNT11, GATA1, GCAT, GEMIN8, GIN1, GLIPR1L2, GLRX5, GM2A, GMPR2, GNG8, GP9, GPR137B, GPR19, GPX3, GSTM1, GSTM3, GSTM5, GTF2H5, HBS1L, HEPH, HKDC1, HPCAL1, HSDL2, HTRA1, IDH3G, IFNE, IL34, INHA, ISCA1, ISCU, IZUMO4, KATNBL1, KCNE2, KLHDC2, KLHL31, LAMP5, LCN8, LDB2, LIN7B, LMNTD1, LPL, LRIT3, LYRM2, LYRM9, LYVE1, MAGED4B, MAP2K1, MAP2K5, MAP3K12, MAP4K3, MAX, ME1, METRN, MIA2, MICU2, MISO1, MKRN2, MLC1, MLST8, MME, MMP28, MPC1, MPI, MPPE1, MRPL10, MRPL46, MT1X, MTIF3, MYBPC1, NDFIP2, NDUFA5, NDUFAF1, NDUFC2, NECAB1, NFKBIA, NGB, NHLRC1, NICN1, NMB, NRG4, NRGN, NUDT12, NUDT2, NUDT8, NUPR1, NYX, OAZ2, OSBPL1A, OTUB1, PACSIN3, PADI4, PALS1, PALS2, PAPLN, PARP3, PCDH8, PCDH9, PCDHGB7, PCMT1, PCSK1N, PCSK9, PCTP, PEX11A, PEX7, PFN2, PGAP3, PHKG1, PIP4P1, PITHD1, PKD1L3, PLRG1, PMM1, PNPO, POLR2M, POPDC3, POU2AF3, POU3F1, PPFIA4, PPP1R3D, PPP2CB, PPP6C, PRDX5, PRKAR1B, PRKAR2B, PSAP, PSEN1, PTPMT1, R3HCC1, RAB14, RAB26, RAB28, RAB37, RAB4A, RBP4, RBP7, RGL1, RGS20, RHOB, RHOXF1, RIPK2, RNF180, RNF182, RPL15, RPP25L, RPRD1A, RTF2, RWDD2A, S100A14, SARAF, SCFD1, SCGN, SCHIP1, SDCBP2, SDS, SELENOK, SFXN1, SLC16A8, SLC18A3, SLC1A3, SLC22A15, SLC25A16, SLC25A26, SLC27A6, SLC33A2, SLC39A9, SLC41A3, SLC49A4, SLC7A8, SLC9A9, SLITRK3, SNORC, SNTA1, SNTG1, SNURF, SOD1, SPARC, SPATA9, SPINK2, SRI, STIM1, STK17B, STK25, STK39, STOM, STRIP2, STUB1, SUCLA2, TAF9B, TAS2R5, TBC1D3, TCEAL1, TCEANC, TCFL5, THAP10, TIPE3, TLR4, TMEM178A, TMEM200A, TMEM236, TMEM242, TMEM47, TMEM65, TMIE, TMPRSS13, TNFSF18, TRPM3, TSPAN5, TUBA4A, TXN2, UBA5, UBAC1, UBE2D1, USH2A, VAPA, VCF2, VIPAS39, VN1R1, VPS37A, VPS41, WASL, WDR25, WNT2B, WNT7A, YAF2, ZBED11, ZBTB1, ZMAT4, ZNF32, ZNF404

Column: mmc4.xls-UM-ID
Caption: also identified the protein-coding genes that showed variable expression during glioma progression (Figure S1; **Tables S3**)  Table S3. Differentially Expressed Coding Genes in TCGA Dataset
Genes (483): ACER2, ACLY, ACSL5, ACTC1, ADAM23, ADAT2, ADCY10, ADCY3, ADCY4, ADCY6, ADGRD1, ADGRG5, ADGRG6, ADM5, ADNP, AHRR, AIFM1, ALDH3A2, ALLC, AMMECR1L, ANKLE1, ANKLE2, ANKRD52, ANO9, AOC3, APOL2, APOL3, ARFGAP3, ARHGAP1, ARHGAP17, ARHGAP4, ARHGAP45, ARMC6, ARMCX6, ARNT, ARRDC4, ASCC2, ATP11B, ATP11C, ATP13A1, ATP5F1E, ATR, BAZ1A, BAZ1B, BEND3, BICRA, BOC, BRD4, BTLA, BTN2A1, BTN3A3, BTNL8, C19orf18, C5orf58, CA5A, CAGE1, CC2D1A, CCDC137, CCDC181, CCDC47, CCDC81, CCND2, CCND3, CD19, CD27, CD79A, CDR2L, CEP128, CHD1, CHST10, CHST11, CHTF18, CIMIP2B, CLDN15, CLDN18, CLDN5, CLPB, CNPPD1, COL27A1, COMP, CRK, CRNKL1, CSK, CSPP1, CSTF2, CTNND1, CTRC, CXXC5, CYTH2, DAPK3, DBF4B, DCAF17, DCP1A, DCP2, DDX10, DDX31, DENND3, DGCR8, DHODH, DIPK2B, DLGAP4, DNA2, DNAAF10, DNAJB13, DNAJC14, DNMT1, DOCK11, DOLPP1, DOT1L, DPEP2, DPYSL5, DSPP, DYNLRB2, DYSF, E2F3, ECHDC3, EFCAB13, EIF2AK2, EIF3G, EPHB3, ERG, ESRRB, ETS1, EXOC1, F11, FAAP100, FAM110D, FAM184B, FAM186B, FAM222B, FAM76B, FAM78A, FASTKD1, FBXO46, FBXW2, FBXW8, FCRL3, FGD5, FKBP15, FLI1, FOLR3, FOXF1, FOXL2NB, FOXN4, FRMD3, FRMD7, FYCO1, FZD10, FZD4, GABRR2, GALR1, GARIN1B, GAS2, GATA6, GATAD2A, GBP6, GCC1, GCNT2, GDPD4, GEMIN5, GGT5, GIMAP7, GIPC3, GIT2, GMEB1, GPATCH1, GPRIN3, GRAP2, GRM6, GSX1, GTF2IRD1, GTF3C2, GUCD1, H2AC15, H2BC13, H2BC15, H2BC7, HAP1, HDLBP, HEATR1, HELZ2, HMCN1, HMGB3, HNRNPA2B1, HNRNPUL1, HTR1F, HUNK, IFNAR1, IFT81, IGF2, IKZF3, IL17RA, IL9R, IMPG2, INPP5D, INVS, IRAK3, IRF9, ITM2A, ITPR3, JMJD6, KANSL3, KAZALD1, KBTBD12, KDM4A, KIF20B, KIF22, KISS1, KLHL6, KLK14, KPNA6, KRR1, LAX1, LDLRAD3, LHX2, LIG3, LMOD3, LNX2, LPAR2, LPP, LRRC74A, LRRCC1, LRRK2, LTB4R2, LTBP4, LYAR, MAD1L1, MAFK, MAML3, MAP3K15, MAP3K2, MAST2, MATN3, MBD6, MCM9, MED26, MEGF10, METTL13, MFSD2A, MFSD6L, MIX23, MIXL1, MLEC, MLLT10, MMRN2, MNX1, MPHOSPH9, MRGPRF, MTIF2, MYH9, MYLK2, MYO9B, NAIF1, NASP, NCAPD3, NCK2, NDOR1, NFATC2, NFATC2IP, NFATC3, NGF, NLGN4X, NLRP11, NONO, NOS3, NPM3, NPR3, NR4A3, NRAP, NSUN2, NUGGC, NUP153, NUP188, OGDH, ONECUT1, OR2AE1, OR7C1, P2RY11, PALB2, PANX1, PAPOLG, PASK, PAXIP1, PCDHB3, PDS5A, PEAR1, PEDS1-UBE2V1, PGBD1, PGGT1B, PGM5, PGPEP1, PHOSPHO1, PI4KB, PICALM, PIEZO1, PLCG1, PLCG2, PLCXD1, PLEKHA2, PLEKHH3, PLXNB2, POLA1, POLE, POLN, POLR1B, POLR3D, POU2F2, POU3F2, POU3F4, PPARD, PPEF2, PRKCH, PRKCSH, PRPF38B, PRSS12, PSME4, PSPN, PTMS, PTPDC1, PTX4, PUS1, QRFP, RAB13, RAB35, RABEP2, RAD23A, RADIL, RARA, RBM15B, RBM20, RBP5, REEP3, REXO5, RNF152, RNF216, RNF4, RNGTT, RO60, RPGR, RPS2, RRBP1, RRP15, RTL8B, RTTN, RYR3, S1PR2, SAMD3, SAMHD1, SATB2, SCAMP2, SCLT1, SDK1, SDR42E1, SEC23B, SEPSECS, SERTAD2, SF3B3, SFPQ, SGCA, SH2D3C, SH2D4B, SIM2, SIPA1L2, SIPA1L3, SLC12A3, SLC12A9, SLC35F1, SLC37A1, SLC3A2, SLC43A1, SLC5A4, SLC67A2, SLCO2B1, SMC5, SMYD4, SOCS4, SOHLH2, SOX11, SPOUT1, SPRYD4, SPSB1, SPSB2, SPTA1, SPTBN5, SRBD1, SRF, SRSF1, SSH1, SSRP1, ST3GAL1, STIP1, STK35, STXBP4, SUZ12, SVEP1, SYNCRIP, TAF8, TANC1, TBC1D8, TBK1, TBX21, TBX5, TCF3, TDRD1, TENT5C, TEP1, TFDP2, TIMP2, TM9SF4, TMED7-TICAM2, TMEM131, TMEM92, TOP3A, TRIM25, TRIM71, TRIO, TRMT44, TRPM7, TSGA10IP, TSHZ3, TSPAN32, TSSK6, TTC31, TUBAL3, TUBB2A, TUBB2B, TUT4, TYK2, UCP3, UHRF1, UNC5B, UNK, UTP14A, VEZF1, VGF, VMAC, VPS54, WDR36, WDR5, WIZ, WNT6, XIRP1, XIRP2, XKR5, XPO1, XPO5, XRCC1, ZBTB2, ZBTB35, ZBTB49, ZBTB8B, ZC3H10, ZGRF1, ZIC2, ZIC4, ZMYND19, ZNF107, ZNF112, ZNF114, ZNF121, ZNF234, ZNF268, ZNF282, ZNF30, ZNF300, ZNF324, ZNF44, ZNF562, ZNF577, ZNF611, ZNF618, ZNF620, ZNF644, ZNF649, ZNF669, ZNF672, ZNF677, ZNF682, ZNF773, ZNF8, ZNF805, ZSCAN9, ZSWIM4

Column: mmc5.xls-DD-ID
Caption: protein-coding genes that showed variable expression during glioma progression (Figure S1; Tables S3 and **S4**)  Table S4. Differentially Expressed Coding Genes in CGGA Dataset
Genes (1241): ABAT, ABCC8, ABHD14A, ABHD6, ABI1, ABLIM1, ABLIM2, ABLIM3, ABTB2, ACADSB, ACBD4, ACBD5, ACBD7, ACO2, ACSL6, ACTL6B, ACVR1C, ACVR2B, ADAM11, ADAM22, ADAP1, ADARB2, ADCY2, ADCY5, ADCYAP1R1, ADD1, ADD3, ADGRA1, ADGRB1, ADGRB3, ADGRL1, ADGRL3, ADGRV1, ADH1B, ADHFE1, ADRA1A, AFF2, AIFM3, AK5, AKAP11, AKAP19, AKAP6, AKR1C1, AKR1C2, AKR1C3, AKTIP, ALCAM, ALDH2, ALDH5A1, ALDH6A1, ALDOC, ALPL, AMER2, AMER3, AMN1, AMZ1, ANGEL1, ANGPT4, ANK3, ANKFN1, ANKRD18A, ANKRD30BL, ANKRD46, ANO4, ANO8, AP2B1, AP3B2, APBB1, APC2, AQP6, ARF3, ARFGEF3, ARHGAP32, ARHGAP44, ARHGDIG, ARHGEF4, ARL3, ARNT2, ARPP19, ARPP21, ASB13, ASCC1, ASCL5, ASIC1, ASIC2, ASPNAT, ASRGL1, ASTN1, ASTN2, ATAD1, ATCAY, ATL1, ATOH8, ATOSA, ATP1A2, ATP1A3, ATP2B2, ATP2B3, ATP6V0A1, ATP6V1G2, ATP8A1, ATP8A2, ATP9A, ATRNL1, ATXN7L3B, AVPI1, AXIN2, B3GALT2, B3GAT1, B3GAT2, B4GAT1, BAIAP2L2, BBIP1, BBS2, BCAN, BCL2L2, BCL7A, BCR, BEX1, BICDL1, BLTP1, BORCS7, BRINP1, BRINP2, BRINP3, BRSK2, BRWD1, BSN, BTBD17, BTBD8, BTNL9, BTRC, C16orf86, C16orf96, C18orf32, C1QTNF4, C1orf115, C1orf198, C22orf39, C2CD4C, C2orf80, C3orf18, C6orf136, CA10, CA11, CA4, CAB39L, CABLES1, CABP1, CACNA1A, CACNA1B, CACNA1E, CACNA1I, CACNA2D2, CACNA2D3, CACNB1, CACNB4, CACNG2, CACNG3, CADM2, CADPS, CALN1, CALY, CAMK1D, CAMK2A, CAMK2G, CAMK4, CAMKV, CAMSAP3, CARMIL2, CARMIL3, CARNS1, CASKIN1, CASKIN2, CASQ1, CATSPER2, CATSPERZ, CAVIN2, CBFA2T3, CBLN2, CBS, CBX6, CBX7, CCDC85A, CCDC85C, CCK, CCSER2, CD300LG, CD38, CDH10, CDH18, CDH20, CDH22, CDH9, CDHR1, CDIP1, CDK5R2, CECR2, CELF3, CELF4, CELF5, CELF6, CEP68, CES4A, CFTR, CHADL, CHD5, CHGA, CHGB, CHRM1, CHRNA4, CHRNB2, CIPC, CKB, CKMT1A, CKMT1B, CLASP2, CLCN6, CLEC2L, CLEC4F, CLEC9A, CLIP3, CLVS2, CMTM4, CMTM5, CNNM1, CNNM2, CNRIP1, CNTD1, CNTN1, CNTN3, CNTNAP2, CNTNAP4, CNTNAP5, CORO6, COX15, CPE, CPEB3, CPLX1, CPLX2, CPLX3, CPNE5, CPNE9, CRHR1, CRIP3, CRIPTO, CRTAC1, CRY2, CRYL1, CRYZL1, CSDC2, CSMD3, CSPG5, CSRNP3, CTIF, CTNNA3, CTNND2, CTSF, CUX2, CXXC4, CYFIP2, CYP17A1, CYP2A6, CYP2E1, CYP46A1, CYS1, DAAM2, DACH2, DACT3, DCAF12L2, DCLK2, DCXR, DDHD1, DDN, DDX25, DEAF1, DEGS2, DESI1, DGCR2, DGCR6, DGKB, DGKI, DGKK, DHTKD1, DIP2C, DIPK1A, DIPK1C, DISP2, DISP3, DLG2, DLGAP1, DLGAP2, DLGAP3, DLL3, DMAC2L, DMRTC1, DMRTC1B, DNAAF9, DNAJC12, DNAJC18, DNAJC27, DNAJC6, DNM3, DOCK3, DOK6, DOP1A, DPP10, DRC5, DRD5, DSCAM, DSCAML1, DSTYK, DTX4, DUSP26, DYNC1I1, DZIP3, EEPD1, EFHD1, EHD3, EIF4E1B, ELAVL2, ELFN2, ELMO1, ENHO, EPHA10, EPHB1, EPOP, ERBB4, ERC2, ERMN, ETNPPL, EVI5L, EXOC6B, EXPH5, EYA1, EZH1, FA2H, FAAH, FADS1, FADS2, FAIM2, FAM107A, FAM110B, FAM131C, FAM133A, FAM135B, FAM13C, FAM149B1, FAM161B, FAM163B, FAM167A, FAM168A, FAM169A, FAM171A1, FAM171B, FAM217B, FAM222A, FAM234B, FAM47E, FAM81A, FAXDC2, FBXL16, FBXL17, FBXL22, FBXO2, FBXO41, FBXW4, FCHO1, FCHSD2, FEZF2, FGF12, FGF13, FGF17, FGF9, FGFBP3, FLRT1, FMN2, FMNL2, FN3K, FOXO4, FRA10AC1, FRMPD1, FRMPD2, FRMPD3, FRMPD4, FRRS1L, FRY, FSD1, FSTL4, FSTL5, FTO, FUT9, FXYD2, FXYD6, FXYD7, GABARAPL1, GABARAPL2, GABBR1, GABBR2, GABRA1, GABRA3, GABRA5, GABRB1, GABRB2, GABRB3, GABRD, GABRG1, GABRG2, GADD45G, GALNT13, GALNT16, GALNT17, GALNT9, GALNTL6, GAN, GAREM2, GATB, GCSH, GDAP1, GDAP1L1, GDF10, GDPD1, GFRA1, GHITM, GJB6, GLRA3, GLRB, GLS2, GLTPD2, GLUD1, GLUD2, GNAL, GNAO1, GNAZ, GOLGA7B, GPHN, GPIHBP1, GPM6A, GPR155, GPR158, GPR162, GPR17, GPR22, GPR27, GPRC5B, GRAMD1B, GRAMD2B, GRHL3, GRIA2, GRIA4, GRID1, GRID2, GRIK2, GRIK4, GRIN1, GRIN2C, GRIN3A, GRM1, GRM3, GRM5, H1-7, HAGH, HAPLN2, HBQ1, HCN1, HCN2, HDAC11, HDAC4, HDDC2, HECW1, HEPACAM, HEPN1, HES6, HHATL, HIP1R, HLF, HMGCLL1, HMGCS1, HMX1, HPCAL4, HPSE2, HRH3, HS3ST4, HSD11B1L, HSD17B6, HSF2BP, HSPA12A, HSPB8, HTR1A, HTR2A, HTR2C, ICA1L, IDI1, IFI27L2, IGFL4, IGFN1, IGIP, IGSF21, IGSF8, IKZF5, IL17D, IL1RAPL1, INA, INPP1, INPP5A, INSYN1, INSYN2B, IQSEC3, IRAG1, IRX2, ITPK1, JADE1, JAKMIP3, JCAD, JPH3, JPH4, KAT2A, KAT2B, KBTBD11, KBTBD6, KBTBD7, KCNA1, KCNAB1, KCNB1, KCNC1, KCNC2, KCNH1, KCNH8, KCNIP2, KCNIP3, KCNJ10, KCNJ11, KCNJ3, KCNJ4, KCNJ9, KCNK1, KCNK12, KCNK3, KCNK4, KCNN1, KCNN2, KCNN3, KCNQ2, KCNT1, KCNV1, KCTD16, KCTD4, KHDRBS2, KIAA0513, KIAA1755, KIF1A, KIF1B, KIF21B, KIF3A, KIF3C, KIF5A, KIF6, KLF15, KLHDC1, KLHDC3, KLHL25, KLHL32, KLHL5, KLK7, KLRC2, KLRC3, KMT2A, KNDC1, KRT222, KSR2, LARGE1, LCAT, LCN12, LCNL1, LDB3, LDHB, LDHD, LETMD1, LGI3, LGR5, LHFPL3, LHFPL4, LHPP, LIMCH1, LIMS2, LINGO1, LIPE, LIX1, LMO3, LMTK1, LMTK3, LOC102724560, LPIN1, LRFN2, LRFN5, LRIG1, LRIT2, LRP1B, LRP2BP, LRP4, LRRC1, LRRC4, LRRC4C, LRRC7, LRRC75B, LRRTM2, LRRTM3, LRRTM4, LRTM2, LSAMP, LSR, LUZP2, LY6H, LYRM9, LZTS3, MACROD1, MACROD2, MADD, MAGEE1, MAL, MAL2, MAP1A, MAP2, MAP7, MAPK10, MAPK3, MAPK8IP1, MAPK8IP2, MAPK8IP3, MAPRE2, MAPT, MARCHF8, MARF1, MAST1, MAST3, MATK, MBP, MCF2, MCF2L2, MCHR2, MDGA2, MEGF11, MEI4, MFSD6, MGAT3, MGAT4C, MGAT5B, MICAL3, MICU1, MICU3, MIPOL1, MKX, MLLT6, MMD2, MN1, MOAP1, MOBP, MORN4, MPP2, MPPED1, MRO, MSMO1, MSRB2, MTMR7, MTSS2, MTURN, MVD, MVK, MXI1, MYADML2, MYCBP2, MYH15, MYH7B, MYL3, MYOM1, MYRIP, MYT1, MYT1L, NALCN, NALF1, NAP1L2, NAP1L3, NAP1L5, NAPB, NAV3, NBEA, NCAM1, NCAM2, NCOA1, NDN, NDRG2, NDRG3, NDRG4, NDST4, NEBL, NECAB2, NECTIN1, NEFL, NEFM, NEGR1, NET1, NEU4, NF1, NGB, NGRN, NIPA1, NKAIN2, NKAIN4, NKD1, NKX1-2, NLGN2, NMNAT2, NOG, NPM2, NPTXR, NPY, NR3C2, NRG3, NRIP2, NRSN1, NRXN1, NRXN2, NRXN3, NSG2, NSUN6, NT5C1A, NTM, NTN4, NTNG2, NTRK2, NTRK3, NTSR2, NUDT7, NUTM2A, NUTM2B, NUTM2D, NUTM2E, NXPH1, NYAP1, OAT, OGA, OLFM3, OLFM4, OLIG1, OLIG2, OMG, OPALIN, OPCML, OPHN1, OTUD7A, P2RX7, P2RY12, PAAF1, PABPC1L2A, PABPC1L2B, PACSIN1, PAH, PAIP2B, PAK3, PAK5, PALM, PANX2, PAQR6, PAQR8, PARD3B, PARD6A, PBLD, PC, PCBP3, PCDH11X, PCDH11Y, PCDH15, PCDH7, PCDHGC3, PCSK6, PCYT2, PDE11A, PDE1A, PDE2A, PDE4DIP, PDE8B, PDLIM5, PDXP, PDZD4, PDZD7, PEA15, PELI3, PEX5L, PFKM, PGAP4, PGBD5, PHACTR3, PHLPP1, PHLPP2, PHYHIP, PHYHIPL, PIANP, PID1, PIK3IP1, PIK3R1, PIP4K2A, PLA2G6, PLCB1, PLCH2, PLCL1, PLCXD3, PLEKHA6, PLEKHB1, PLEKHG3, PLEKHH1, PLIN1, PLP1, PLPPR1, PLPPR3, PLXNB1, PNCK, PNMA1, PNMA3, PNMA6F, PNMA8B, PON1, PON3, POU6F1, PPFIA2, PPM1B, PPM1H, PPM1K, PPM1L, PPP1R12B, PPP1R16B, PPP1R1A, PPP1R1B, PPP1R3E, PPP1R9A, PPP2R2B, PPP2R2C, PPP2R5A, PPP2R5C, PPP3CA, PPP3CB, PPP4R4, PRDM11, PRKACB, PRKCA, PRKCB, PRKCE, PRKCG, PRKCZ, PRKG2, PRKN, PRLHR, PRNP, PRODH, PRR18, PRR36, PRRT1, PRRT2, PSD, PSD2, PTGDR2, PTGR2, PTPRB, PTPRN2, PTPRT, PURA, PWWP3A, RAB11FIP4, RAB30, RAB33A, RAB3A, RAB3C, RAB40B, RAB5B, RAB6B, RABGAP1L, RAI2, RALGAPA1, RALGPS1, RALYL, RANBP3L, RAP1GAP, RAP1GAP2, RAP2A, RAPGEF2, RAPGEF3, RAPGEF4, RAPGEFL1, RASA4, RASA4B, RASAL1, RASGEF1C, RASGRF1, RASL10A, RASSF2, RBFOX1, RBFOX3, RBM11, RBSN, RCBTB1, REEP2, REPS2, RERGL, RETREG2, RFTN2, RGCC, RGR, RGS12, RGS7, RGS7BP, RGS9, RHBDL1, RHBDL3, RICTOR, RIMS1, RIMS2, RIMS3, RIPPLY2, RND1, RND2, RNF112, RNF141, RNF150, ROGDI, RPRD1A, RPRM, RPS6KA5, RPS6KA6, RPS6KL1, RTKN, RTN1, RTN3, RTN4R, RTN4RL1, RTP5, RUFY3, RUNDC3A, RUNDC3B, RXFP1, RXRG, RYR2, S1PR1, SALL2, SAMD12, SAMD8, SASH1, SATB1, SBF1, SC5D, SCAMP5, SCAPER, SCD, SCD5, SCG3, SCN2A, SCN2B, SCN3B, SCN8A, SCRT1, SEC14L5, SEC31B, SEC61A2, SECISBP2L, SEMA3D, SEMA4A, SEMA4G, SEPTIN3, SEPTIN4, SEPTIN8, SERINC1, SERP2, SEZ6, SEZ6L, SFRP2, SFTPC, SFXN4, SGCD, SGMS1, SGSM1, SGSM2, SH3BGRL2, SH3GL2, SH3GL3, SH3YL1, SHANK1, SHANK2, SHC2, SHD, SHISA4, SHISA7, SHISAL1, SIK3, SLC12A5, SLC14A2, SLC16A9, SLC17A7, SLC1A2, SLC1A4, SLC1A6, SLC22A17, SLC22A6, SLC23A2, SLC24A2, SLC24A3, SLC25A18, SLC25A21, SLC25A23, SLC25A27, SLC25A28, SLC25A41, SLC25A48, SLC2A11, SLC2A4, SLC48A1, SLC4A5, SLC52A3, SLC5A11, SLC60A1, SLC68A1, SLC6A1, SLC6A13, SLC6A17, SLC6A7, SLC7A14, SLC7A4, SLC8A2, SLC8A3, SLC9A6, SLCO1A2, SLIT1, SLITRK1, SLITRK4, SLITRK5, SMAD7, SMAD9, SMIM18, SMOC1, SMPD3, SNAP25, SNAP91, SNCA, SNCB, SNCG, SNORC, SNPH, SNRPN, SNX22, SNX32, SOBP, SOHLH1, SOWAHA, SOX8, SPARCL1, SPHKAP, SPIRE1, SPIRE2, SPOCK1, SPOCK3, SPRN, SPRYD3, SPTBN2, SPTBN4, SPX, SRARP, SREBF2, SRGAP3, SRRM3, SRRM4, SSPN, SST, SSTR1, SSTR2, ST6GAL2, ST6GALNAC1, ST8SIA3, STAMBPL1, STARD10, STK32C, STMN2, STMN3, STMN4, STON2, STOX1, STUM, STX1B, STXBP1, STXBP5L, STXBP6, SUFU, SULT4A1, SUSD4, SV2B, SVOP, SYCE1, SYN1, SYN2, SYNE1, SYNGAP1, SYNGR1, SYP, SYT1, SYT13, SYT14, SYT15, SYT15B, SYT16, SYT3, SYT4, SYT5, SYT7, SYT9, TAB1, TAFA1, TAFA2, TAFA5, TAPT1, TARS3, TAS2R4, TBC1D10A, TBC1D14, TBC1D5, TBKBP1, TCEAL2, TCERG1L, TDRD9, TEF, TF, THRA, THTPA, TJP1, TLCD3B, TLCD5, TM7SF2, TMCC2, TMED8, TMEFF2, TMEM100, TMEM121B, TMEM130, TMEM132D, TMEM145, TMEM151A, TMEM151B, TMEM170B, TMEM178A, TMEM235, TMEM278, TMEM35A, TMEM59L, TMEM63C, TMOD2, TNK2, TNR, TNRC6C, TOB2, TOM1L2, TOX, TPPP, TRAM1L1, TRAPPC12, TRDN, TRHDE, TRIM17, TRIM2, TRIM23, TRIM67, TRIM8, TSC22D1, TSPAN7, TSPOAP1, TSPYL1, TSPYL4, TST, TTBK1, TTBK2, TTC3, TTC7B, TTC9B, TTPA, TTYH1, TTYH2, TUB, TUBB4A, TUBG2, UBAP1L, UBE2QL1, UBL3, UGT8, UNC13A, UNC13C, UNC5A, UNC79, UNC80, UPP2, USH1C, USP2, USP43, USP46, USP51, USP54, VAMP2, VAT1L, VIP, VIPR2, VPS13D, VSNL1, VSTM2B, VWA5B2, VWC2, VXN, WASF1, WASF3, WBP2, WDFY3, WDR17, WDR37, WNT3, WNT7B, WSCD2, WWOX, XKR7, YPEL3, YPEL4, ZBTB18, ZBTB37, ZBTB4, ZBTB47, ZC3H12B, ZCCHC24, ZDHHC11, ZDHHC11B, ZDHHC22, ZFYVE21, ZMYND11, ZNF25, ZNF276, ZNF33A, ZNF365, ZNF843, ZNRF3, ZRANB1, ZSCAN1

Column: mmc5.xls-DM-ID
Caption: protein-coding genes that showed variable expression during glioma progression (Figure S1; Tables S3 and **S4**)  Table S4. Differentially Expressed Coding Genes in CGGA Dataset
Genes (784): A2ML1, ABCA2, ABHD8, ABI3BP, ABR, ACKR4, ACSBG1, ACSL6, ACSM5, ACSS1, ACY3, ADAMTS13, ADAMTS19, ADAMTS5, ADAMTSL3, ADCY8, ADIPOR2, ADRB2, AGAP3, AGPAT3, AGT, AHCYL1, AHNAK, AIG1, AJAP1, AJM1, ALDH1A1, ALDH1L1, ALDH9A1, ALOX12B, AMIGO1, AMOT, ANK1, ANKFY1, ANKRD16, ANKRD18B, ANKRD24, ANKRD26, ANKRD28, ANKRD29, ANKRD33B, ANKRD36C, ANKRD55, ANO5, ANXA3, ANXA7, ANXA8L1, APCDD1, APLP1, APOD, APOE, ARAP2, ARFGAP2, ARHGAP31, ARHGEF17, ARHGEF37, ARMC12, ARMCX4, ARRB1, ARRDC2, ASH1L, ASIC3, ASIC4, ASMTL, ASPA, ASPHD1, ATG13, ATP10A, ATP10B, ATP13A4, ATP1A4, ATP6V0E2, ATP6V1A, ATP7B, ATPAF1, AZIN2, B4GALT6, BAALC, BAG1, BAIAP3, BBOX1, BBS1, BEST1, BEX2, BEX3, BEX4, BID, BMP2, BRD10, BRSK1, BTBD9, C11orf87, C1QL3, C1QTNF5, C4orf50, CACNA1D, CACNG8, CALB1, CALCRL, CAMK2B, CAMKK1, CAMTA2, CARD14, CASP9, CASTOR1, CCDC120, CCDC13, CCDC144A, CCDC160, CCDC163, CCDC171, CCDC183, CCDC184, CCDC186, CCDC68, CCDC85B, CCNQ, CD5, CDC42BPB, CDK9, CDKL2, CDKL5, CDS2, CDYL2, CEND1, CEP126, CEP350, CES3, CFAP410, CFAP74, CGREF1, CHCHD6, CHD3, CHDH, CHIC1, CHN1, CHP1, CHRFAM7A, CHRM4, CHRNA7, CHST1, CHST15, CHST9, CIBAR2, CIDEA, CLCN4, CLEC16A, CLTCL1, CNGA4, CNKSR2, CNTFR, COG1, COL20A1, COL26A1, COLGALT2, CPEB1, CREBRF, CREG2, CRH, CRLF1, CSGALNACT1, CSMD1, CTBP2, CTTNBP2, CTXN2, CYP2J2, CYP7B1, CYRIA, D2HGDH, DAGLA, DAND5, DAPK1, DBP, DCLK1, DCTN1, DCUN1D2, DDAH1, DDIT4, DEMA1, DENND11, DENND5A, DEPTOR, DEXI, DGKE, DGKG, DGLUCY, DHCR24, DHCR7, DIRAS2, DIS3L, DLG4, DMKN, DMTN, DNAAF11, DNAH1, DNAH7, DNAJB2, DNAJC5, DNM1, DNPH1, DOC2A, DOC2B, DOCK1, DPP6, DPP8, DRP2, DUSP7, DUSP9, EDIL3, EDNRB, EEF1AKMT2, EFNA3, EFR3B, EGLN3, EMX1, EMX2, ENDOU, ENPP4, ENPP5, ENTPD3, ENTPD6, ENTREP1, EPHB6, EPHX1, EPOR, ERVW-1, EXOC3, EXTL1, F5, F7, FAM124A, FAM13A, FAM153A, FAM199X, FAM219A, FAN1, FAT3, FBXL2, FBXO36, FBXO44, FDFT1, FERMT1, FGF11, FGF14, FGF22, FHDC1, FKBP8, FLRT2, FMO2, FNDC10, FNDC5, FRAT1, FRMD5, FSD1L, FYB2, FYRD1, GALT, GARNL3, GAS2L1, GATA2, GATA5, GBF1, GCAT, GCDH, GCLC, GDA, GFOD1, GHRHR, GLP1R, GLP2R, GLUL, GNAI1, GNPTG, GOLGA8A, GOLGA8B, GOLGA8H, GOLGA8K, GOLGA8T, GOLM2, GORASP1, GOT1, GPAM, GPC5, GPD1L, GPLD1, GPM6B, GPR26, GPR37L1, GPR45, GPR61, GPR75, GPT, GREB1, GREB1L, GRIA1, GRIA3, GRIN2A, GRINA, GRK3, GSTM3, GSTO2, GUCY1A1, HABP4, HADHB, HAGHL, HAPLN1, HERC3, HHIPL1, HIF3A, HIPK2, HMGN5, HOATZ, HOGA1, HPR, HS3ST2, HS6ST2, HSD17B14, HSDL2, HSF4, HSFX1, HSFX2, HSPA2, HTRA1, HYCC2, IDS, IFITM10, IGDCC3, IGSF1, IL11RA, INHA, INKA2, INPP5J, IPCEF1, IQSEC2, IRX3, IVD, JADE2, JADE3, JAKMIP1, JMJD7-PLA2G4B, KALRN, KANK1, KCNA2, KCNAB2, KCNC3, KCND1, KCND2, KCNG1, KCNG2, KCNH3, KCNJ16, KCNMB2, KCNMB4, KCNQ5, KCTD21, KCTD6, KIAA0319, KIAA0930, KIAA1549L, KIAA1671, KIF1C, KLF9, KLHDC9, KLHL36, KLHL9, KYAT1, L1CAM, L2HGDH, L3MBTL1, LARS2, LDOC1, LHFPL1, LIFR, LINGO2, LMNTD1, LMTK2, LONRF2, LPL, LPO, LRP8, LRRC51, LRRC8A, LYNX1, LYPD1, LYPD5, LYSMD2, LYVE1, MADCAM1, MAGEH1, MAOA, MAP3K10, MAP3K5, MAP3K9, MAP4, MAPK12, MAPK9, MARCHF4, MARVELD3, MAS1, MASP1, MB, MCRIP2, MEIG1, MINK1, MLC1, MME, MOB3B, MOCS2, MPDZ, MRAS, MROH7, MROH8, MRPL41, MST1, MSX2, MT3, MTA3, MTCH1, MTMR10, MYBPC1, MYH14, MYO5A, MYO9A, MYOD1, MYORG, NACC2, NAXD, NCKIPSD, NCOA2, NCR3LG1, NDUFAF1, NECAB1, NEIL1, NELL1, NFS1, NGEF, NKAIN3, NMUR2, NOXA1, NPAS4, NPIPB9, NPPA, NPPC, NPTX1, NR1D1, NR1D2, NR2F1, NRBP2, NRG2, NRGN, NSMF, NT5C2, NT5DC1, NT5DC3, NTPCR, NUDT11, NWD1, NXNL2, NYAP2, OGDHL, OGFRL1, OLFM1, OMD, OPRL1, OSBPL11, OSBPL1A, OSBPL2, OSGIN2, OXCT1, P2RX6, P2RY13, PAPLN, PARP3, PCCA, PCDH20, PCDH9, PCDHGA2, PCDHGA3, PCLO, PCSK1N, PCSK4, PDE1B, PDE4A, PDK4, PDP2, PDPK1, PDZD2, PDZD8, PDZD9, PEAK1, PEBP1, PEBP4, PER2, PER3, PEX11A, PEX19, PFKP, PGAM4, PGBD4, PHACTR1, PHF24, PHGDH, PHKG1, PHYHD1, PI4KA, PIGZ, PIK3CB, PINK1, PIP5K1B, PITPNM2, PLA2G4C, PLCH1, PLEC, PLEKHM3, PLK5, PLPP4, PLXNB3, PMVK, PNMA2, PNMA6A, POLR2F, POLR3H, POU2AF3, PPARA, PPARGC1A, PPFIA3, PPIF, PPIP5K1, PPP1R13B, PPP1R26, PPP1R3D, PPP1R3F, PPP1R9B, PPP2R2D, PRDM8, PREX2, PRICKLE2, PRKAG2, PRKAR1B, PRKX, PRRG1, PRSS35, PRXL2A, PSAT1, PSTK, PSTPIP1, PTGDS, PTGFR, PTH1R, PTPN5, PTPRD, PTPRM, PWWP3B, PYGB, RAB11FIP2, RAB18, RAB26, RAB27B, RAB37, RAB40C, RAB41, RADX, RAMP1, RASGRF2, RASGRP1, RASSF4, RBP4, RD3, REEP6, RET, RGL3, RGS11, RGS20, RIC3, RIDA, RIMBP2, RIMKLA, RIMS4, RIN2, RIPOR2, RMND5B, RNF103-CHMP3, RNF170, RNF208, RNF32, RORA, RPH3A, RPP25L, RPS6KA2, RSPO2, RTN4RL2, RTP1, RUBCN, RUNX1T1, RUSC2, RYR1, SACK1H, SAFB2, SAMD11, SCAI, SCARA5, SCG5, SCN11A, SCN1B, SCN4B, SCNN1D, SDHA, SELL, SEMA4B, SEMA4D, SEMA6B, SERPINC1, SERPINI1, SERPINI2, SERTM1, SESN1, SEZ6L2, SFMBT2, SFTPD, SFXN5, SGIP1, SGK3, SH2D5, SH2D6, SHISA6, SHISA9, SHISAL2B, SHTN1, SIDT1, SIGLEC8, SIRPA, SIRPB1, SIRT3, SLC12A4, SLC14A1, SLC15A2, SLC17A8, SLC1A1, SLC1A3, SLC22A5, SLC24A4, SLC25A1, SLC25A33, SLC25A53, SLC26A1, SLC29A2, SLC35G6, SLC38A1, SLC39A11, SLC44A2, SLC4A10, SLC4A4, SLC5A12, SLC7A11, SLC7A2, SLC8A1, SLC9A7, SLITRK2, SMAP2, SMARCA2, SMIM10L2A, SMIM10L2B, SMIM17, SMIM43, SMOX, SNAI3, SNN, SNTA1, SNURF, SNX19, SNX31, SORCS2, SORCS3, SORD, SORL1, SOX3, SPATA2, SPATA25, SPNS2, SPOCK2, SPON1, SPRYD7, SPTBN1, SRSF5, SSRP1, ST6GALNAC6, STAR, STEAP2, STK32A, STXBP5, STYK1, SULF2, SYBU, SYCP2, SYCP2L, SYDE2, SYN3, SYNPO2, SYT12, SYTL4, TACC1, TAF3, TAMALIN, TBR1, TCEAL3, TCEAL5, TCF7L2, TDRP, TESPA1, TEX22, TFAP2E, THEM4, THRB, THSD4, TIMP3, TJP2, TLCD4, TLN2, TLR4, TMEM121, TMEM175, TMEM179, TMEM196, TMEM232, TMEM245, TMEM47, TMEM63A, TMEM65, TMIE, TMT1A, TNIK, TNNT1, TNS3, TOLLIP, TP53TG5, TPCN1, TRAK1, TRIL, TSC1, TSC22D4, TSPYL2, TSR2, TSSK4, TUBA4A, UBR3, UROS, USP27X, UVSSA, VAMP1, VEPH1, VIPR1, VPS53, VSTM2L, VWC2L, WDR31, WDR7, WDR86, WFS1, WIPF2, WNK2, WNT7A, WWC1, YAF2, ZBTB16, ZBTB20, ZC3H7B, ZCCHC18, ZFP92, ZFR2, ZFYVE16, ZHX2, ZHX3, ZMAT1, ZMYND15, ZNF275, ZNF385A, ZNF391, ZNF467, ZNF483, ZNF540, ZNF609, ZNF774, ZNF846, ZSWIM6
